Paper: PMC8261504 (part 165 of 183)
Source: Rummagene, which extracts columns of genes from supplementary tables. Genes are given as human symbols even where the study used another organism, and not in the table's order.

Column: ADVS-8-2101458-s006.xlsx-S_Table_8_1_TCGA-Unnamed_491
Caption: Supporting Table 8.1  Click here for additional data file
Genes (155): ABCC3, ACYP2, ADAMTS16, ADAP2, AGPS, AKAP8, ALDH1L2, ANGPTL2, ANKRD1, ANKRD22, ARL4C, ASF1A, BRIP1, C22orf15, CAP1, CASP3, CCDC91, CDC42EP1, CEP170, CES2, CFAP97, CGNL1, CHD1L, CLDN11, CLEC14A, CLPTM1, CNTF, CREBBP, CRIM1, CSNK1D, CST2, CTSF, CXCL2, CYB5R3, CYP21A2, DAD1, DAW1, DCLK1, DCP2, DPEP1, DYNC2LI1, EIF3H, EIF4G2, ELP5, F3, FAM169A, FAU, FIG4, FPGT, FSCB, FZD10, G3BP1, GAR1, GAS2L1, GGT1, GINS2, GJB1, GNL1, GPRASP2, GPRC5A, GTF3C3, HAS2, HMG20B, HS2ST1, HSD17B12, HSPA2, HUS1, IAH1, IKZF1, IMMP1L, JTB, KANSL2, KCNJ5, KIAA0513, KIFC1, KIFC3, LEKR1, LIMK2, LOC389831, LRP11, LZTFL1, MAFK, MAP2K4, MOAP1, MRPS18B, MRPS18C, MRTFA, NAA30, NAPA, NBPF1, NDRG2, NDUFAB1, NDUFB11, NDUFB8, NEURL1, NOP2, NSMAF, OR10K2, OR11H4, OR5AK2, P4HA1, PADI2, PAX1, PCID2, PEX39, PFN1, PHB1, PHF21A, PIR, PPFIA1, PRKAG1, PRR11, PTMS, PTX3, PURA, PYGB, QNG1, RAB27A, RAD54B, RASA4, RBMS3, RHEX, RIN2, RPS13, SERP1, SHMT1, SIN3A, SLC35G2, SLC39A8, SMAD6, SNCAIP, SNRPD1, SNX33, SNX5, SOS2, SOX2, SQOR, STAMBP, SUCNR1, SUMO1, TAGLN3, TAX1BP3, TCN2, TFE3, THOP1, TKT, TM9SF4, TOMM40, TOX, TRIM29, TSPAN13, ULK1, WDR41, WWC3, YARS1

Column: ADVS-8-2101458-s006.xlsx-S_Table_8_1_TCGA-Unnamed_492
Caption: Supporting Table 8.1  Click here for additional data file
Genes (152): ABCB1, ACAT2, ACSL3, ADAMTS17, ADGRG1, ALDH18A1, ANG, ANXA6, APPL1, ARFGEF1, ARFRP1, ARRB1, ASB1, ATF5, ATP6V1A, BACH1, BMP5, C18orf54, CALCA, CCDC43, CD226, CEMIP2, CEP55, CHLSN, CINP, CKS1B, COL19A1, CRHBP, CTNNAL1, CUL1, CYSTM1, DCUN1D3, DMRT2, DPYSL2, DTYMK, EEF1A2, EGR4, EIF3I, EIF4B, ENSA, EREG, FAM216A, FBLN1, FBXO6, FGFR1OP2, FUT4, FXR1, FXYD4, GMDS, GNG12, GSTP1, GTPBP4, GULP1, H1-7, HASPIN, HLA-DRA, HNRNPH1, HSD17B11, HSD17B4, IDI1, IFNG, IGFBP3, IRX2, ITM2C, IVD, JUN, KCTD13, KLHDC1, KLHL25, KLK8, LGALS3BP, LIG3, LMBR1, LMX1B, LPAR1, LPGAT1, LSM11, LY75, MAN2C1, MATN3, MCM7, MNAT1, MPZL2, MRPS22, MRPS9, MTRF1, MYO5C, MZF1, NAALAD2, NDUFS4, NEMP1, NET1, NLRP10, NPAS4, NSMAF, NUDT22, NUP155, NUP50, OPLAH, OR10K1, OR5B2, PAQR7, PDK2, PDZK1IP1, PITPNM1, PNRC1, POGLUT3, PPP2CA, PPP3R2, PQBP1, PRKCQ, PSAP, PSPC1, PTS, PURB, RGS11, RPL29, RPL30, RPS9, RUFY2, SCG2, SEC22C, SELENBP1, SIRT1, SLC7A11, SLCO2A1, SMAD9, SNORC, SPC24, SS18L1, ST3GAL1, SUPT16H, SUZ12, THY1, TNFRSF14, TNMD, TRAM2, TRIB1, TRMT10A, TRMT61A, TXN, UBALD2, USP5, USPL1, VARS1, WDHD1, ZBTB25, ZNF117, ZNF215, ZNF557, ZNF664, ZNF7

Column: ADVS-8-2101458-s006.xlsx-S_Table_8_1_TCGA-Unnamed_493
Caption: Supporting Table 8.1  Click here for additional data file
Genes (155): ABLIM1, ACTG2, ACVR1, ADAM17, ADAMTS18, ADD3, ADGRA3, ADSL, AGFG2, AGO2, AHR, ANAPC10, ANGPT1, ANK3, AP2B1, APPBP2, ARPC4, ASB4, ASCL2, ATG12, ATXN2, BACE1, BAG3, BAIAP2, BCL2L2, BRAP, C2orf15, CALR, CDC25C, CDC7, CDCA8, CEP135, CHN1, CLU, CLVS1, CPXM1, CRIM1, CRISPLD2, CRLF1, CSRP1, CWH43, CYB5D1, CYP4V2, DDX39A, DDX59, DNAJB4, DNAJB6, DNAL1, DPP8, DPYSL3, EFNA1, EGR2, EIF2AK2, EIF3J, ENAH, ENPP3, EPS15L1, ESX1, ETS2, EVPL, FAM107B, FBXL3, FCGR2A, FERMT2, FHL2, FOXP1, FUS, GABRG2, GALNT14, GAPDH, GATA2, GHRHR, GRIN3A, GRM5, GSG1, H2AZ1, HBEGF, HBP1, HIVEP1, HNRNPDL, HOXA9, HRAS, IFI44L, IQSEC3, ITCH, KDM5C, KLF10, KPNA6, KRT19, LAMTOR1, LIMA1, LIMCH1, LRRC1, LRRC58, MED12, MIF, MRPL58, NANS, NBEA, NFE2L3, NOLC1, NPDC1, NUAK2, NUP50, NUSAP1, OR5B12, OR6Y1, PEAR1, PHLDA2, PLCG1, PLOD1, PLPBP, PNPLA7, POU2F1, PPAN, PRMT5, PRODH2, PRPS1, PSMB10, PTGR1, PTPRC, PTPRT, PTX3, RABIF, RIPK2, RORB, RSAD2, RTEL1, RTN4, SHISA5, SKIC8, SLC14A2, SLC30A9, SLC35E1, SLC39A13, SLC9A6, SOX4, SPEN, SPHK2, STAT1, STEAP1, TBL1XR1, TKTL2, TMEM154, TMEM50A, TNRC6B, TRAF5, U2SURP, UBE2H, UHRF1, VWCE, WNT9B, YBX1, ZMYM4, ZNF354A

Column: ADVS-8-2101458-s006.xlsx-S_Table_8_1_TCGA-Unnamed_494
Caption: Supporting Table 8.1  Click here for additional data file
Genes (149): ABCC1, ACAT2, ADAMTS19, ADRA2C, ANKRD30A, ANO1, ANXA3, ANXA7, AP1S3, APP, ARHGEF10, ASAH1, ASB2, B4GALT4, BCKDHA, BMP1, BUB1B, C1D, C5orf15, CAV3, CBX4, CBX7, CCPG1, CD320, CD55, CDC16, CDK5RAP2, CHAD, CLEC4G, CLIC4, CMTM5, COA4, COL5A1, COPS5, CPEB4, CPSF6, CRHBP, CRLF3, CTDSP2, CTNNBIP1, CTTN, CXCL16, DCPH1, DDX39B, DMTN, DNAJC15, DPAGT1, DPH1, DRC3, ELOVL5, EPCAM, ERAP1, EXOSC5, F11R, FAM13A, FAM222B, FBN2, FOLR2, GLS, GRP, GULP1, H2BC13, HMGXB4, HNRNPA3, HOXA3, HPSE2, HSP90B1, INTS9, KANK2, KCNJ1, KRT6B, LEF1, LRRC42, MACROH2A1, MATR3, MCPH1, MET, METTL26, MLEC, MTF1, MTMR6, MYH10, NAA15, NASP, NAV3, NDRG1, NDUFV2, NUP88, OR5AN1, OR6K3, PAXX, PDRG1, PGK1, PHF21A, PHLDA2, PIGT, PPHLN1, PPL, PPP1R12A, PRPF18, PSMD5, PTBP3, PTGIS, PTGR1, RAD18, RALGAPB, RAP1GAP, RDH10, REST, RNASET2, SARAF, SCPEP1, SDHB, SERPINE1, SGCB, SHCBP1, SHQ1, SLC24A4, SLC4A11, SLC4A4, SMOX, SNAPC5, SNCAIP, SOX18, SPI1, SPRR3, ST6GALNAC2, TCF4, TCP11L1, TFRC, TJP2, TLE4, TLK1, TMEM234, TMT1A, TNNI3, TOPBP1, TP53I3, TRIM28, TRMT5, TSPYL5, TST, UBE2E3, VPS72, VSX2, VTA1, YBX3, ZNF106, ZNF217

Column: ADVS-8-2101458-s006.xlsx-S_Table_8_1_TCGA-Unnamed_495
Caption: Supporting Table 8.1  Click here for additional data file
Genes (154): ADAMTS2, AGK, ALDH3A2, AMMECR1, ANAPC13, AP1G2, AP1S2, AP2B1, APOD, APOE, ARHGEF2, ASTN1, ATR, AUH, B4GALT3, BAHCC1, BNIP1, BTBD1, C5orf15, CBS, CCN5, CCNB1, CD274, CD52, CD59, CD9, CDHR1, CEBPD, CEP76, CHD6, CHMP1A, CKM, CLCN5, CRNN, CSE1L, CTTNBP2NL, DAPK1, DDX41, DIABLO, DKC1, DMKN, DUSP14, DUSP9, ECEL1, ENPEP, EPB41L2, EPB41L4A, ERAP1, F11R, FAM193A, FASTKD2, FGF2, FGFR1, FLNA, FOXC1, GAK, GNGT1, GNL3, GPR146, H2AZ2, H2BC12L, HDAC11, HDC, HRAS, IGL, IKBKG, KCNH2, KIF20A, KNTC1, KPNA2, KRT4, KYNU, LACC1, LENG8, LMBR1L, LY75, MALT1, MCUB, MLPH, MORF4L2, MPC2, MSH2, MTMR12, MXD3, MYBL2, NAA50, NANOS1, NAPG, NECTIN3, NFIB, NIPBL, NKD2, NLN, OAS1, OR2L8, OR4D9, PAPOLG, PDPK1, PELO, PHF13, PHRF1, PILRA, PIR, PMS2, POLR1D, POLR3K, PRPF39, PSMA3, PSMC1, PTGIS, PTX3, PWWP3B, QPCT, RABGAP1L, RDX, REST, RGP1, RHBDL1, RIPOR3, RTN2, RWDD4, SCD, SCRG1, SDE2, SERPINE2, SHB, SIRPA, SLC20A1, SLC2A12, SMARCC2, SMOC2, SOX11, SPINDOC, SPP1, SQSTM1, TAF9, TBL1X, TEAD1, TMCO1, TMEM147, TMSB4Y, TOP2B, TPM3, TSSK4, TUSC3, UGT2B15, USP32, WNT11, YPEL3, ZCCHC14, ZFYVE28, ZNF143, ZNF230, ZNF771

Column: ADVS-8-2101458-s006.xlsx-S_Table_8_1_TCGA-Unnamed_496
Caption: Supporting Table 8.1  Click here for additional data file
Genes (153): ABCA8, ABCF1, ACOX2, ACTN1, ADAM9, ADAMTS20, ADH1B, AGAP1, ALDOA, AP1M1, AQP11, AQP3, AREL1, ARHGAP32, ARHGAP6, ARL5A, ATP2A2, ATXN1, B3GALNT1, B4GALT2, BEND5, BLCAP, BLVRB, BRD2, C1GALT1, C2orf69, CBLN4, CCNB1, CDC7, CDK6, CEBPD, CENPK, CEP68, CFTR, CHPF2, CITED2, CLASRP, COA3, COLGALT2, CSF1, CYP4F2, DAPK3, DENR, DKK1, DLL1, DNAAF5, DTX4, DYNC1I2, EFR3A, EIF2AK3, ELAC1, ENTREP1, EPHB3, ERAP1, ERCC6, EYA4, FASTKD4, FLVCR2, GCAT, GLDC, GNG2, GOLGA7, GRPEL1, GSDMD, GSTM3, H3C11, HAUS3, HCN4, HOXA10, HOXD13, HVCN1, ID1, IGF2BP3, IL36G, ITGA4, ITGB4, ITPKC, LBR, LIPA, LONRF2, LRATD1, LRRFIP1, MAP7D3, MCFD2, MCL1, MEIS2, MT2A, MVP, MYCBP, NANOS1, NEFL, NFATC4, NIPSNAP3A, NNT, NOTCH1, NPHP3, NPY, OR10V1, OR2AK2, PAX4, PDCD1LG2, PEX11A, PFDN6, PHF5A, PIK3R3, PPIF, PPP1R15A, PRKCI, PTGIR, PTPRG, RAD54L, RAI2, RBFOX1, RIMKLA, RND1, SACK1A, SELENOP, SGPL1, SIRAL2, SIRT3, SLC40A1, SLIRP, SLIT1, SMURF2, SPTSSA, SSRP1, STRBP, SYNPO2L, TADA2A, TAF4B, TCERG1, TCF21, TG, TLR4, TMEM167A, TMEM184B, TMEM63A, TOMM34, TRIM13, TSPAN6, TTC33, UCP1, UPRT, UQCRB, VOPP1, VPS26C, VPS8, WDR7, XRCC6, YPEL4, ZBTB2, ZDHHC14, ZNF267

Column: ADVS-8-2101458-s006.xlsx-S_Table_8_1_TCGA-Unnamed_497
Caption: Supporting Table 8.1  Click here for additional data file
Genes (152): AACS, ABCC1, ABCC5, ABHD17B, ACTR1A, ADAMTS3, AEBP1, AGGF1, AHNAK2, AHRR, AKAP17A, APOC2, ATP6V0E1, BCL10, BCL2L12, BMPER, CCN1, CCND1, CCNF, CCNG1, CLNK, COL2A1, COL4A1, COX17, COX6C, CPSF2, CSF2, CTH, CTTN, CYP27C1, DMWD, DNAJB4, DPH6, EEIG1, ESPN, ETS1, FDFT1, FGF22, FGL2, FOXC1, FOXG1, FTSJ1, FUT9, G0S2, GALNT12, GALT, GNPDA1, GOPC, GPAA1, GRB2, H3-3A, HAPLN4, HPRT1, HSD11B1, ICA1, IER5L, IFI16, IFT22, IFT46, IL4R, ITGA8, KCNRG, KHDC4, KIAA0513, KIF1C, KIF23, KIF2C, KIF4A, KPNA1, KRT75, KRT8, LIG3, MAL, MECP2, MID1, MOSPD1, MRPL45, MRPS30, MTFR1, MTURN, NCAPD2, NUP93, OLFML3, OLR1, ONECUT2, OR2L3, OR6X1, PARP2, PASK, PCYOX1, PCYT1A, PFDN5, PIK3C3, PIP5K1B, PLEKHB2, PLIN3, PNPLA6, POLR2F, PPIC, PRKAA2, PRKAR1A, PRMT3, PSAT1, PSMC4, RBMS1, RGS5, RNF138, RSAD2, RTRAF, RUSC2, SAMD8, SCARB1, SCHIP1, SCIMP, SELENOH, SERPINB8, SF3B4, SH3D19, SLAMF1, SLC25A12, SLC2A4, SLC7A8, SLFN13, SMO, SNRPD1, SOD3, SSB, ST8SIA4, STK10, TACR3, TARBP1, TBX19, TCIM, TENT5A, THRA, TMED9, TMEM243, TNFSF12, TPRG1L, TRHDE, TUBB4B, UBE4B, UNC79, USP14, VRK2, WSCD1, XPNPEP1, ZBTB7A, ZHX3, ZMYM3, ZNF93, ZSCAN16

Column: ADVS-8-2101458-s006.xlsx-S_Table_8_1_TCGA-Unnamed_498
Caption: Supporting Table 8.1  Click here for additional data file
Genes (151): ADAMTS4, ADGRB1, AEBP1, ALAS1, ALDH5A1, ALG11, AMOTL1, AMZ2, ANO1, APP, ARAP3, ASNS, ATRX, BYSL, C1GALT1, C1orf162, CALR, CARHSP1, CCT3, CDC20, CHEK2, COL4A3, CREBZF, CSF3, CSRP2, CYC1, CYCS, DAP, DCP2, DENND1B, DLGAP1, DNAAF9, DNAJC10, DPM1, DRAM1, EIF2S2, EMC9, EP400, EXOG, F11R, FAHD1, FAM161A, FCRL5, FGF17, FHOD1, FOXF1, FOXK2, FRAT2, FXYD1, FXYD6, GALE, GATA6, GNAS, GNG2, GOT2, GRPEL1, GTPBP8, H2AC18, H4C14, HERC2, HLA-G, HOXC4, HOXD1, HTRA1, IL4R, IMPDH2, KCNK9, KLHL42, LARP6, LMNA, LPCAT3, LY96, MAB21L2, MED31, MEGF9, MKI67, MPG, MPV17L, MTA1, MX1, MZF1, NECTIN3, NIP7, NREP, OFD1, OMP, OR2M2, OR6M1, P2RY10, PHC2, PHF19, PHLDA2, PIK3CA, PLSCR3, PPIH, PPP2R1A, PRKCD, PRPS2, PTBP1, PUM1, RAB32, RANBP9, RBCK1, RBM10, REG3G, RIPOR1, RNF144B, RPL11, RPL15, RPL22, RPS7, RRM2, SAR1B, SCGB1D1, SDK1, SHISA6, SIN3B, SLC39A14, SMAD7, SNAPIN, SNED1, SOCS2, SPSB4, SRP19, STAMBPL1, STK10, STK35, SYNCRIP, TBC1D25, TCEAL9, TIFA, TIMM17A, TMEM208, TNS2, TOGARAM1, TPST1, TPST2, TRIB3, TRIP12, U2AF1, U2AF2, UBXN4, UFD1, UPK1A, UQCC2, USP2, VTA1, WDR45, XRCC1, ZMIZ1, ZNF146

Column: ADVS-8-2101458-s006.xlsx-S_Table_8_1_TCGA-Unnamed_499
Caption: Supporting Table 8.1  Click here for additional data file
Genes (151): ACSL3, ACTA2, ADAMTS5, ADAT1, AK3, AKR1B1, APLP2, ATP4A, BTRC, CCNO, CEL, CHST15, CKAP2, CLCF1, CMTM7, CSH1, CYB5R3, CYTH2, DBNL, DDAH1, DLAT, DNAJC2, DNAJC5, DNM3, DPM2, DSN1, DST, DTD1, DUSP8, EFCAB9, EIF3B, EMP2, EVA1A, EXD3, FAIM2, FAM234A, FECH, FGF13, GIPR, GLIS2, GMPR2, GOLGA4, GRAMD2B, GSPT1, H2BC12, HAMP, HDAC11, HMGA2, HSPH1, IARS1, ITCH, ITGB1BP1, JAG1, KCND3, KHDC4, KPNA1, KPNA2, KPNB1, LCMT1, LITAF, LMO4, LNX1, LYZL4, MAOA, MAPK13, MAPRE2, MAPT, MDFI, MKKS, MSH2, MTARC2, MTUS1, MYC, MZF1, NCAPD2, NCF4, NDUFA9, NECAP2, NOCT, NR2F2, NUP62, NXT2, OGA, OR10G4, OR2T33, ORMDL1, PAPSS1, PATJ, PER3, PERP, PGAP6, PIK3CB, PIK3CD, PLBD1, PLEKHA1, PLOD2, PNPT1, PPP1R14B, PRAP1, PRLHR, PTAFR, PTGES, PUF60, RALGPS1, RANGAP1, RAPGEF1, RASSF5, RETREG1, RFFL, RGL1, RND3, RPAIN, RPN2, RRP7A, S1PR3, SCFD1, SEMA3B, SHLD2, SKIL, SLC25A30, SLC2A4, SLC39A10, SLC39A13, SLCO4C1, SMARCA4, SMIM5, SNRPB, SNRPE, SORD, SPIRE1, STRAP, SZRD1, TAP2, TES, TFPI2, TMEM150A, TNNI2, TOPORS, TP53, TPGS2, UBE2D1, UBE2Q1, UBQLN2, UCKL1, UGP2, VAC14, WDR48, ZBTB1, ZEB2, ZNF217, ZNF44

Column: ADVS-8-2101458-s006.xlsx-S_Table_8_1_TCGA-Unnamed_500
Caption: Supporting Table 8.1  Click here for additional data file
Genes (154): AATF, ACP2, ADAMTS6, ADD3, ANKLE1, ANTXR1, ARID4B, AURKC, B4GALNT1, BAP1, BHLHE40, BICDL1, BIRC2, BMAL1, BPNT2, BSPRY, C1orf54, CCKBR, CDCA7, CDH3, CELF2, CR2, CRACR2B, CSH2, CSTF1, CXCR4, DBP, DEPDC1B, DIAPH3, DNM1, DYNLT3, EDNRB, EI24, EIF4G3, ELP6, EMP1, ENOSF1, ESM1, EZH2, FA2H, FAM3C, FGF5, FLRT1, FNDC4, FOXC2, FRY, FXYD5, GASK1B, GC, GCNT3, GLDN, GPC3, GRK6, GRN, GRTP1, H4C1, HACD3, HMGA2, HNRNPA1L2, HNRNPAB, HRK, HS3ST1, HSPA1A, IGFBP3, IGFBP6, IGLL1, IKBKB, KDM6A, KLHL28, KLK10, KPNA3, LAPTM4B, LPAR3, MIB1, MST1R, MXRA5, NBPF10, NFAT5, NFIB, NSMCE2, NSUN2, NUDT4, NUFIP1, NUP54, OBI1, OR10G7, OR2M7, PAF1, PALM2AKAP2, PCCB, PCDHGA11, PCK1, PCLO, PEPD, PHF20L1, PIGO, PIK3CD, PKNOX2, PLLP, PMP22, PPFIBP2, PPME1, PPP1R12C, PPP3R1, PRIM1, PRNP, PROZ, PRPF31, PRSS23, PSMB1, PTPN1, PTRHD1, RDH12, RETREG1, RIPK1, RMI2, RNF4, RNF43, RPL19, RWDD2A, S100A1, S1PR1, SCYL1, SDHAF3, SLC10A3, SLC1A4, SLC22A2, SLC39A8, SMUG1, SOX21, SPDL1, SPMIP8, SRP9, STAG2, STOM, STX6, SYT11, TENT5D, TINAGL1, TLN1, TMC7, TMEM88, TPM1, TPST2, TXNRD1, UBB, UBE3B, UIMC1, WDFY3, ZG16B, ZMYND19, ZNF644, ZNF770, ZWILCH

Column: ADVS-8-2101458-s006.xlsx-S_Table_8_1_TCGA-Unnamed_501
Caption: Supporting Table 8.1  Click here for additional data file
Genes (149): ABCD3, ADAMTS7, AIFM1, ALG3, AQR, ARF3, ARHGEF40, ASNS, BAMBI, BNIP2, C1QTNF2, CACNG8, CCDC92, CD274, CD83, CDK16, CHRNA6, CHST15, CMTM2, CRY1, CRYAB, CSHL1, DDHD1, DEPTOR, DNAJB9, DOCK3, DPH5, DUSP18, EFHD2, EPX, EREG, ESF1, FADS3, FCGR2B, FKBP3, FKRP, FLI1, FLOT1, GART, GCKR, GDPD3, GEM, GFM2, GLCCI1, GPHA2, GRPEL1, GSPT1, GTF2H2, GTF2IRD1, HAUS8, HEMK2, HIC1, HLA-G, HORMAD1, HPSE2, HSF2, HTR1A, IGBP1, IGFBP4, IL1B, ITGB1, JAKMIP2, KCNMB4, KLC4, KRTAP3-1, LASP1, LHFPL3, LMNB1, LNPK, LYRM9, MACROH2A1, MBTD1, MCUR1, MGST2, MTF2, MUC1, NDFIP2, NEIL3, NID2, NOP53, NUDT7, NXN, NXPH4, OPRM1, OR2G6, OR8B3, PAQR5, PDHX, PIK3R1, PIP4P2, POLM, PPP1R14A, PPP1R9A, PSMB10, PSMD14, PTDSS1, PYROXD1, RAB21, REM2, RFX4, RGS6, SAMD10, SDCCAG8, SEMA4F, SERPINH1, SGTB, SH2D1A, SIX1, SLC17A4, SLC25A25, SLC39A10, SLC6A6, SMARCA2, SMIM8, SNAPC3, SPHK1, SPRYD4, SQLE, SS18L2, SSRP1, STARD4, STOML2, SUPT4H1, TAC3, TACSTD2, TCEAL5, TCHH, THAP12, TIMELESS, TLCD5, TNFRSF11A, TRIM56, TRIM8, TTYH3, UBB, UBE2S, UBTF, VANGL2, VIM, WDR75, WRAP53, XRCC6, ZBTB20, ZFHX4, ZKSCAN1, ZMAT5, ZNF217, ZNF410, ZNF696

Column: ADVS-8-2101458-s006.xlsx-S_Table_8_1_TCGA-Unnamed_502
Caption: Supporting Table 8.1  Click here for additional data file
Genes (149): ACAN, ACOT6, ACTR3B, ADAMTS8, ADGRA2, AFAP1L1, AGPAT3, ANKRD13C, ANTXR1, AOC3, ARFRP1, ARHGEF18, ARL1, ATOX1, ATP6V1C1, BACE2, BTG3, C1QC, C1QTNF1, CAPRIN1, CAST, CC2D2A, CCS, CDC45, CDH5, CDKN2B, CENPM, CFAP157, CHFR, CHI3L2, COPS5, COX6A1, CPEB1, CRADD, CTAG2, CTF1, CUL4B, CYLD, DCUN1D2, DDX56, DNM1L, DTX4, DYNC2I2, DYNLL2, EEIG2, EIF2B4, ELMOD2, ENY2, FAM53C, FAS, FYB1, GADD45B, GDF11, GNL3L, GSKIP, GTSE1, HADH, HEYL, HFM1, HMGB1, HPCA, HTATIP2, IFNA13, ILRUN, IMPDH2, INSIG2, ISG20, ITGBL1, KIAA1549, KIN, KLK11, LGALS2, LOXHD1, LRRC8A, LSM14B, MAFB, MAP3K14, MAST2, MATN2, MLLT1, MPP4, MT1B, NAAA, NAP1L4, NEBL, NFYA, NHSL3, NME7, OCA2, OR2A25, OR8A1, OSBPL7, PAFAH1B1, PARP3, PDGFRA, PIK3R2, PLK1, POLE3, PPID, PRKAR1B, PRKCA, PRKDC, PRXL2A, PSMB3, PSRC1, PTGES2, PTN, PTPRF, PUM3, RAD51D, RADIL, RBBP7, RCE1, RDH11, RFC4, RNF26, RNPS1, RPS11, RSU1, RYR2, SDF2, SHROOM1, SIAE, SLC16A11, SLC25A32, SLC35A3, SLC5A1, SMYD4, SPIN4, SPP2, STK10, STXBP4, TAF1A, TAF6, TCOF1, TLK2, TMEM167A, TMEM177, TNRC6A, TRAPPC4, TXNIP, UBQLN4, UBXN7, UPF1, UROS, USP3, UTP25, XPR1, ZFHX3

Column: ADVS-8-2101458-s006.xlsx-S_Table_8_1_TCGA-Unnamed_503
Caption: Supporting Table 8.1  Click here for additional data file
Genes (148): ABHD17B, ACP3, ACTL7B, ACTR1B, ADAMTS9, ADAMTSL2, ADARB2, AMOTL2, APBB1IP, ARX, ATG12, ATP5F1C, ATP5F1D, BASP1, BIVM, BTG2, C19orf12, CAP1, CAV2, CDC34, CDK4, CENPC, CENPV, CHCHD10, CHRM3, COL27A1, COL6A1, CRELD1, CRHR2, CUL5, CX3CL1, DBF4, DDX5, DIAPH2, DLD, DPP4, DPYD, E2F1, EDEM2, EFNA1, EFNA5, EIF2B3, EIF2D, EIF4A2, ERGIC1, ETFA, FAM110A, FAS, FCGR2A, FILIP1, GALNT1, GALNT14, GLRX5, GNL3L, GPR160, GRIK3, GSTM2, GULP1, GXYLT2, HK3, HMX1, HNRNPU, HSPD1, IL6ST, KLF5, KPNA3, KRTAP19-5, LPP, MAPK8, MRPL37, MTA1, MTARC2, NAA35, NAGA, NAGPA, NAMPT, NEDD8, NOS1, NUCLEOLIN, OR1L6, OR6C1, OR8J3, ORAI3, PARD6G, PCDHGC3, PDE12, PDPK1, PIN1, PIN4, PKD1, PLA1A, PLA2G12A, POGZ, PRAC1, PRELID3B, RAB27B, RAB6A, RAD1, RBFOX2, RBL1, RCC1, RFC4, RHOBTB3, RPL18, RRM1, RRP12, RUMY2, RUSC1, S100A4, SANBR, SEL1L, SEMA6D, SERPING1, SH2D1A, SH3GL1, SHC4, SLC13A5, SLC17A6, SLC20A1, SLC27A6, SLC35B3, SLC47A1, SLF1, SMIM3, SMYD2, SOCS3, SPACA6, SPON2, SPRR1A, SPRY1, SRD5A1, SREK1IP1, STRBP, SUV39H2, SYNPO, TCFL5, TGFBR3, TIPARP, TMEM209, TOM1L2, TRAF4, TTC3, UBFD1, UNC79, USP16, UVSSA, YOD1, ZNF202

Column: ADVS-8-2101458-s006.xlsx-S_Table_8_1_TCGA-Unnamed_504
Caption: Supporting Table 8.1  Click here for additional data file
Genes (138): ABI3BP, ADAMTSL1, ADAR, ADGRF5, ADGRG1, AGK, AGL, AHSA1, AKIRIN2, ALG11, ANAPC10, APOA1, ARF6, ARFGAP3, ARL8B, ARNT, AZGP1, BTBD9, BYSL, C6orf52, C7, CAMK2D, CCL3, CCT2, CD164, CDK2AP2, CERS2, CHAC2, CKMT1B, CLIP3, CSGALNACT1, CSNK1A1, CSNK1G2, CXCL1, DFFB, EIF1AY, EIF2B2, EIF4H, EMILIN1, ENOPH1, ETFDH, FAIM, FAM76B, FETUB, FGF1, FGF4, GALK2, GATA3, GIN1, GLRX2, GNAS, GNS, GPC4, GPSM3, GTF2A2, H2BC9, HDGFL3, IGF2BP2, IL13RA1, JDP2, KIF14, KIF20A, KLHL13, LARGE1, LGALS1, LITAF, LY6G6D, MAP3K20, MT1H, MUC6, NEO1, NFIX, NME6, NPRL2, NPTX1, NRK, NXT1, OIP5, OR4N2, OR5C1, PHYKPL, PI3, PIEZO2, PLCG1, PMF1, PNO1, POLE2, POU1F1, PSMC2, PTPN21, PURB, PYM1, RABGAP1L, RASL10A, RBM24, RGS10, RHNO1, RHOC, RIGI, RPL28, RPLP2, SALL1, SLC4A1AP, SLC8A2, SMCO4, SOX1, SPAG16, SRSF9, TAF1D, TCFL5, TCOF1, TCP11L1, TEX2, TFDP2, TGFB2, TGM2, THADA, THOC6, TM2D1, TOR4A, TREH, TRIM15, TRIM27, TTC12, TTC3, UBL3, UCHL3, UCK2, USP18, USP6NL, VMA21, WDR11, YAP1, ZMYM1, ZMYND11, ZNF599, ZNF780A, ZW10

Column: ADVS-8-2101458-s006.xlsx-S_Table_8_1_TCGA-Unnamed_505
Caption: Supporting Table 8.1  Click here for additional data file
Genes (146): ACADM, ACE2, ACP1, ADAMTSL2, ADIPOR1, ADO, AFG3L2, AKR1A1, AKR1B1, ANGPTL2, AQP3, ARL5A, ARPC5L, BCL10, BCR, BRCA2, C9orf40, CALD1, CAPN6, CARNMT1, CASP2, CBX5, CEP170, COMMD8, COPZ2, COQ10B, COX14, CST5, CUL2, CXCL10, CYP27C1, DAB2, DDIT3, DES, DLK1, DNAJC1, DPYSL3, EIF2B5, EIF3E, ENAH, ENSA, EPB42, ETS1, EZH2, FAM3A, FBXO9, FIGNL1, FOXC1, GABBR1, GANAB, GJA3, GLDN, GOT2, GSC2, H1-2, HAS2, HBE1, HEY1, HMBS, HMGA2, HSPA1A, HTR2C, HUNK, IAPP, ID2, IDI1, KCNJ6, KHSRP, LGMN, MAP7, MAPK7, MARCKSL1, MFHAS1, MGMT, MT1B, MYL4, MYO19, N4BP2L1, NCK1, NDRG2, NEUROD1, NMB, NNMT, NOTCH3, NUP160, ODR4, OLA1, OR1K1, OR4K2, OSGEP, OXA1L, PCK1, PDCD5, PDCD6, PHACTR2, PIP5K1A, PKIB, PKM, PKNOX1, PLCG2, POLR3E, PSMA6, PSME4, PTGS2, PTPRN2, QRFPR, RAB18, RAB37, RBM28, RECQL5, RFC3, S100G, SEC24A, SEMA4B, SESN1, SLBP, SLC38A6, SMARCC1, SNAP23, SOCS7, SOX4, SPATA13, SRSF2, SSR1, STAMBPL1, SUCO, SUSD4, SYTL5, TCF19, TDRP, TMEM71, TREML4, TRIM23, TRPV6, TSPAN2, UBA3, UNG, UPK3A, USP4, VPS28, WDHD1, YLPM1, ZC3HAV1, ZDHHC18, ZNF521, ZNF785

Column: ADVS-8-2101458-s006.xlsx-S_Table_8_1_TCGA-Unnamed_506
Caption: Supporting Table 8.1  Click here for additional data file
Genes (144): AAMDC, AARS1, ABCF2, ABHD15, ACIN1, ADAMTSL3, ADCY9, ALDH3A2, ANP32E, ANXA3, ARHGAP4, ATE1, ATP6AP1, AUH, BLTP1, BMP2, CAMK2G, CARMIL2, CAST, CAT, CBR1, CCDC28A, CCL21, CCT6A, CD74, CDC123, CDC34, CDC42BPA, CER1, CHST9, CINP, CLN5, CLSTN1, CNOT3, COL5A1, COX6A2, CTSC, CXCL11, CYB5A, DCAKD, DCLK1, DDIAS, DSCC1, DUS1L, DUSP5, EIF2S1, EIF2S2, EMC2, EMILIN2, ENSA, EPHA4, ERGIC1, ESD, FAT1, FES, FRZB, FYCO1, GALNT2, GOLGA1, GOLGA8A, GRK6, GTF3A, H2BC9, HAUS3, HBS1L, HOOK2, HOXA6, HOXB3, IFI35, IGDCC3, IL1R2, ITGA4, ITGAX, JMJD7, KLHL13, LBX2, LGALS3, LPAR6, LRRC75A, MAGOH, MAP3K2, MECP2, MFSD1, MORN2, MPHOSPH9, MPLKIP, MTCL2, MYO6, NADK2, NAGK, NCOA2, NCOR1, NDRG2, NDUFAB1, NOL11, NUP54, OR4K13, P2RY11, PAPSS1, PAX7, PCMT1, PDE8B, PDP2, PEF1, PFDN5, PHLDB1, PIGU, PRMT3, PRRX1, PSMD12, PTPRK, PUS3, RBBP4, RNF121, RNPC3, RPS6KC1, S100A13, SCD, SEL1L3, SERF2, SHB, SMTN, SNED1, SNX11, SSTR2, ST3GAL4, TGFA, TIFA, TMEM164, TMEM168, TNFSF4, TOB1, TP63, TSPAN5, UBE2M, UHRF1, UPF1, VAX2, VPS37A, VSX1, WFDC10A, XPNPEP2, ZFAND5, ZNF76

Column: ADVS-8-2101458-s006.xlsx-S_Table_8_1_TCGA-Unnamed_507
Caption: Supporting Table 8.1  Click here for additional data file
Genes (143): AARS1, ACAA1, ACKR3, ACO2, ACYP2, ADAM12, ADAMTSL4, ADRA1A, AKAP10, AMPD3, AP3S1, AP4E1, AREL1, ARHGAP11A, ARHGAP31, ARHGAP39, ARL5B, ASNS, ATF7IP, BCCIP, BPHL, BYSL, CD200, CD70, CDV3, CELSR2, CENPH, CMTR2, CTH, CXCL12, CYBRD1, DHFR, DHX40, DLX5, DMKN, DNAJB6, DNAJC12, DPP6, EIF3E, EIF4A3, ELMO2, EN1, ESAM, ETS1, FABP1, FAM107B, FBXW4, FUT1, GABBR2, GALNT3, GCHFR, GCNT1, GPATCH2L, GPATCH8, GPR176, GPX1, GTF3C4, H3C14, HACL1, HSPA4L, HYOU1, IER3, IGF2BP2, INHBA, ITGA4, KHK, LAD1, LIPT1, LMTK1, LOXL4, LRIG1, LRRC26, LRSAM1, LUC7L, MAPKAPK2, MCFD2, MCM2, MCM4, MFRP, MPC1, MRPL2, MRPS27, MRPS34, MSH6, MTA3, MTM1, MXI1, NAXD, NDRG2, NEFH, OR2A5, OR4K17, PARPBP, PDLIM2, PICALM, PIP4K2A, PLAU, PLEKHS1, PLGRKT, PML, POLD1, POLE4, PPAN, PPP6R1, PRUNE2, RAD17, RALA, RBM26, RBM34, RCC1, RNF4, RNF5, RPL18, RPL7L1, RRAD, SAMD9, SDAD1, SEMA3F, SENP2, SF3B3, SLC6A5, ST3GAL2, TAP1, TBC1D14, TFF1, TMEM202, TMTC4, TP53, TRDMT1, TRPC1, TUBA1B, TUBG1, UFM1, USP7, VPS52, VSIR, VSX2, XRRA1, ZCCHC4, ZFAND5, ZFP36, ZRSR2, ZWINT

Column: ADVS-8-2101458-s006.xlsx-S_Table_8_1_TCGA-Unnamed_508
Caption: Supporting Table 8.1  Click here for additional data file
Genes (142): ACTB, ACTMAP, ADAMTS10, ADAMTSL5, AGTRAP, AK5, AMER1, AP3M2, APC, APCDD1, AQP5, AQP6, ARL1, ART1, ATOX1, ATP2B1, BOK, C6orf62, CABP7, CAP1, CARM1, CASP2, CCDC150, CD248, CD3D, CD9, CELF2, CERK, CHST2, CLN5, CNPY4, CXCL13, CXCR1, CYBRD1, DAPP1, DEPDC7, DNAJC4, EDN3, EEF1A1, EFEMP2, EIF2S2, ELMO1, EMG1, EPSTI1, EZR, FA2H, FAM111A, GADD45A, GAS2L3, GFRA1, GGCX, GOLGA4, GRB10, GRM6, GSG1, GYPC, HADHB, HMX2, HNRNPR, HOXD1, HS3ST4, IGFBP5, IHH, INPP5F, IRX4, KCNK12, KCTD15, KIFC1, KRT34, LDHB, LEPROTL1, LHB, LRRC8D, LTBP1, MACROH2A1, MAN2B2, MAPK7, MCFD2, MMP3, MOSMO, MT1HL1, NAA30, NASP, NOLC1, NPTN, NUGGC, OPN3, OR4N5, OTC, OTUD5, PAK1IP1, PDE4B, PDPK1, PHIP, PIK3R3, PLEKHB2, POGZ, POLR1B, PRKAG2, PRL, PTPRF, PUSL1, QNG1, RBM39, REXO1, RGS10, RHOQ, RIN2, RPL14, RPS21, RTN4, RYR1, SAMM50, SASH1, SIRPA, SLC16A4, SLC25A36, SLC26A6, SLC49A4, SMAD3, SMIM29, SMPDL3B, SMYD2, SPRYD4, TBC1D2, TDRD9, TLR9, TPX2, TREML4, TREX1, TRIM22, TSPAN13, TTC31, TWIST1, UBB, UBE2M, UNC50, UQCR10, WNT5A, XPO7, ZEB2, ZNF567

Column: ADVS-8-2101458-s006.xlsx-S_Table_8_1_TCGA-Unnamed_509
Caption: Supporting Table 8.1  Click here for additional data file
Genes (139): ACSL5, AGT, AHCTF1, ALDH3B1, ANKRD17, APOBEC3B, ARL5B, ARMC7, ARRDC2, ATL3, BCLAF1, CA10, CADPS, CASK, CBFA2T3, CCDC112, CCT4, CD3E, CELF4, CEP15, CMTM8, COIL, COL13A1, COLGALT2, COX6A1, CSNK1G2, CTNNBIP1, CUX1, CXCL14, CYP3A4, CYTH1, DCAF4, DDAH1, DNAAF5, DNM2, DTL, EIF3M, ERG28, ERI3, ERMP1, ERP29, FBXW11, FGD6, FRMD5, FUNDC2, GCFC2, GGA2, GINM1, GIP, GPRASP3, GSK3B, H4C4, HIBCH, HLA-C, HMGA2, HUNK, IFT46, IKZF1, INF2, IRF1, ITGA4, KCNG1, KLF12, KLF3, KLK5, LDHB, LGR5, LHCGR, LMNA, MAN1A1, ME1, MGME1, MRPL19, NBPF8, NDRG1, NDUFS1, NKAP, NMB, NPEPL1, NPY5R, OAS1, OR11G2, P4HB, PACRGL, PAQR8, PARP6, PCSK4, PDHB, PLGRKT, PLXNA2, POLR3E, PROSER1, PSMA1, PSMB4, PSMB6, PSMC1, PTK2, PUM1, PWWP3B, R3HCC1L, RABIF, RAPH1, RBM14, RPL28, RPS9, SCD, SCFD1, SEC11C, SEC23B, SERPINE1, SETD3, SIX3, SLC1A5, SLC25A19, SLC7A6, SMARCA5, SND1, SPAG5, TAGLN, TAT, TCF4, TGFB1I1, TGIF2, TIGD6, TMEM97, TMTC1, TNC, TOLLIP, TRIM16, TSR1, TUBB2B, TUBG1, UBAC2, UBE2Q2, UFD1, UGCG, WARS1, YTHDC2, ZWILCH

Column: ADVS-8-2101458-s006.xlsx-S_Table_8_1_TCGA-Unnamed_510
Caption: Supporting Table 8.1  Click here for additional data file
Genes (138): AAMDC, ABHD5, ABTB1, ADGRB2, AMBP, ANKFY1, ANKZF1, ANO4, ARIH2, ASCL1, ATP8A2, B4GALT6, BBC3, BMPER, C18orf21, C9orf40, CACNA1A, CALHM5, CBFA2T3, CCDC22, CCND2, CCT6A, CD3G, CDK5, CEACAM1, CHN1, CMC4, COMP, CPB2, CRIP1, CTU1, CXCL2, DARS2, DIDO1, DNAJB5, DNAJC18, DPAGT1, DSG4, DZIP1, EEF2, EIF3G, EPHA2, ERLIN2, FBXO21, FNDC3A, FRA10AC1, FXYD5, GADD45GIP1, GATD3, GCNA, GET3, GGH, GLG1, GLRA2, GNAQ, GRHL3, GRIK1, GSPT1, HCCS, HOXA13, HPRT1, HPX, HTR2C, ICAM4, IDO1, IFRD2, IGSF3, IL33R, ISG15, ITSN1, JARID2, JMY, KIAA0408, KPNA3, KPNB1, LRRC1, LTA4H, MAGOHB, MBD2, MNX1, MORF4L2, MYOD1, NCF1, NEDD9, NHLRC2, OR2A7, OR5AU1, OXR1, PAM16, PDE9A, PDGFRB, PFKL, PI4KB, PLEKHH2, PMAIP1, PMM1, POLR2A, POLR2H, PRRG4, PSMB5, PTPRZ1, PUM1, PYCR3, QKI, RAB3B, RARS2, RELA, RFC4, RGS9, RNF5, SCAMP5, SCARA5, SCRN1, SDHA, SF3B4, SIMC1, SLC10A6, STK10, TANGO2, TARDBP, TEX101, TIRAP, TMEM158, TMEM214, TMEM59L, TNFRSF4, TRIM16, TTLL12, TUSC3, U2SURP, UBXN4, UIMC1, UNG, WASL, XAF1, YIF1B, YRDC, ZFP36L1

Column: ADVS-8-2101458-s006.xlsx-S_Table_8_1_TCGA-Unnamed_511
Caption: Supporting Table 8.1  Click here for additional data file
Genes (142): ACO1, ACTG1, ACTR1B, ARHGAP5, ASTL, BMP4, BMPR1A, BPGM, BTC, C1QBP, C1orf216, CACNA1A, CAMK2D, CAP2, CCDC191, CCDC6, CCDC97, CCN1, CCNE1, CD247, CDKN3, CEP63, CES1, CHST2, CLDN12, CNBP, COQ3, COXFA4L2, CRMP1, CRYBA2, CTSA, CXCL3, DAPK1, DCBLD1, DCK, DDR1, DENND2A, DKK2, DNAJC10, EED, EIF3J, ENGASE, ENTPD1, EPHA6, FAM111A, FAM229B, FAM89A, FKBP11, FNDC8, FRY, FZD4, GABPA, GAL, GGT5, GLI2, GOLGA4, GPER1, GTF2F1, GTF2H3, HAUS5, HLA-DOA, HMGCR, HMGN5, HNRNPC, HSPE1, IGF1R, IMP3, INTS7, IRF9, KIF15, KIF5B, KPNB1, KRTCAP2, LARS2, LEPROT, LMNB2, LPAR6, LPGAT1, LSM7, MAP3K8, MMD, MMP14, MRC2, MRPL2, NKX2-8, OAT, OGDH, OR4M2, OR51T1, ORC1, ORMDL3, PCDHA11, PCDHA7, PDS5A, PICALM, PIGQ, PRNP, PRXL2A, PTPN12, PYROXD2, RAB3C, RAD52, RANBP1, RBL2, RBM28, RBM5, RNF7, RTBDN, RYK, SART3, SAT1, SERPINH1, SERTM1, SGCG, SLC12A8, SLC33A1, SLC75A1, SMAD9, SNX17, SPAST, SREBF2, SRSF2, SRSF7, STK25, STK39, SUCLA2, SUMO1, SUPT4H1, SYTL2, TAF9B, TMEM165, TMEM167A, TMEM234, TOMM70, TXNRD1, UCK2, UGT2B15, URB1, VGLL3, VOPP1, WFDC2, ZNF616

Column: ADVS-8-2101458-s006.xlsx-S_Table_8_1_TCGA-Unnamed_512
Caption: Supporting Table 8.1  Click here for additional data file
Genes (141): ABCB6, ACOX1, ACTA2, ACVR2B, ADO, AFAP1L1, AKR1B15, AKR7A3, AP3M2, ARHGAP27, ARHGDIG, ASPM, ATXN1, BACE2, BCR, BMP1, BRD4, C3orf70, CCL28, CCZ1, CD4, CDK3, CDK4, CENPI, CMAS, COX4I2, CSNK1A1, CTH, CXCL14, CXCL5, DAAM1, DDIT3, DDX23, DENND2D, DIAPH3, DOCK4, DUSP8, DYNC2I2, DYNLL2, E2F1, ELAVL2, ELOB, ENPP2, ERBIN, FDX1, FOS, FOXC1, FOXE3, GLMN, GNA12, GSR, GSTT2, H3C6, HBD, HEBP1, HIVEP1, HK1, HLX, IDH1, IFT25, INTS10, IQCC, IRAK3, ISG20, JAG1, JOSD1, KCNK6, KIF11, KMT2A, LAMA3, LTA4H, MAFB, MAGEA2, MAPK13, MECR, METTL8, MOSPD1, MRPS16, MRPS27, MTHFD1L, NFIB, NFKBIZ, NOL11, NOX5, NUDCD1, OLIG1, OR4F6, OR51A4, OR6S1, PCDHB16, PDK4, PDZD11, PEX5, PICALM, PITX2, PJA2, PKIG, PMP22, PNN, POLR1E, POU2AF1, PPP6C, PRSS8, RACGAP1, RCBTB1, RCBTB2, RFC3, RFT1, RPL41, RPL5, RPS16, RRM2B, RUNX1, SERF1A, SERINC3, SFRP1, SGMS2, SLC30A3, SLC38A10, SNRNP25, SNX13, SQLE, STIP1, SUZ12, SYT1, TGFB1, THEMIS2, TMEM50A, TMX4, TNFAIP3, TNFRSF6B, TRAF1, TTC39A, TUBA4A, UBE2R2, USP11, YAP1, YKT6, ZNF124, ZNF148, ZNF274

Column: ADVS-8-2101458-s006.xlsx-S_Table_8_1_TCGA-Unnamed_513
Caption: Supporting Table 8.1  Click here for additional data file
Genes (144): AARSD1, ABCA5, ABCB6, ABCC5, ABCE1, ACAT1, AGTR2, AKAP8L, AKIRIN1, AMD1, AP1G1, ARG2, ATF3, ATG4C, ATP8B4, ATPAF2, BARD1, BCKDHB, BIN2, BIRC5, BMX, C17orf58, CBX6, CDH3, CDK5R1, CDV3, CENPV, CLDN11, CNOT1, COL6A1, CXCL6, CYP2D6, CYRIA, DCAF13, DEPTOR, DET1, DHRS12, DKK2, DNAI4, DNAJC13, DUSP3, EGFR, ERMP1, FAM174B, FXR1, GAB2, GCNT3, GMCL1, GOLIM4, GORASP2, GTF2IRD1, IDNK, KAT2B, KCNE3, KCNMA1, KIRREL1, LAD1, LAMC2, LANCL2, LEPR, LHX3, LMAN1, LONRF3, LTBP1, LYRM2, MARCO, MCM6, MISP, MR1, MRPL12, MSANTD3, MSANTD4, MTNR1A, MYD88, N4BP2, NAV2, NCOA1, OR4F15, OR51A2, P3H4, PHIP, PHOX2A, PLAAT4, PLEK2, PLK1, PMEPA1, PNMA5, POLD1, POLE4, PPP1R8, PRKAR2A, PRMT1, PSMC3IP, PXDN, RABGAP1, RAI14, RBM15B, RGN, RNASE13, RNF125, RPL36, RRAD, RRP9, RUVBL1, S100A4, SCP2, SIRPA, SLC16A14, SLC16A7, SLC5A6, SLMAP, SMARCA2, SNTB1, SP3, SPSB4, STAB1, SUMO1, SUSD6, TACSTD2, TADA2B, TAGLN, TATDN1, TDRD7, TIMM17B, TLE4, TMEM121, TMEM59, TNFRSF10B, TNFSF15, TRANK1, TRIP13, TTC28, TTLL12, U2SURP, UCP3, VAPA, VDAC1, WAC, WBP11, WNT4, WWOX, ZBTB20, ZIC4, ZNF281

Column: ADVS-8-2101458-s006.xlsx-S_Table_8_1_TCGA-Unnamed_514
Caption: Supporting Table 8.1  Click here for additional data file
Genes (141): ACSM1, ADGRG6, ADH6, ADRB2, AK1, AK2, ALOX5, ARAP3, ARHGEF12, ASPA, ATRX, C14orf93, C2orf68, CCNA1, CD109, CFAP251, CFAP68, CGA, CHST12, CLEC4E, COL4A2, COPE, COX7C, CRYGC, CXCL8, CXorf38, DAZAP1, DBI, DCUN1D4, DDIAS, DGKZ, DNAJC11, DNAJC22, DRC3, DUT, ECH1, EDEM1, ERO1A, ETFA, FA2H, FASTKD2, FBXL13, FBXW4, FRMD4B, G2E3, GABRQ, GNA14, GRIA2, GUCY1B1, HAUS8, HEATR3, HEG1, HNRNPD, HOMER3, HOXC11, HPSE2, ID1, IL1R1, IPO4, ISCA1, JUNB, KDM5B, KIF1B, KLHL5, LDB3, LDHB, LGALS3, MAN2B2, MAP1LC3B, ME1, MEOX2, METRNL, MMS19, MOCS2, NDUFB6, NDUFS8, NFE2L3, NMT1, NUSAP1, OR2T2, PCDH18, PIGO, PKNOX1, PPIL2, PPM1B, PRRG2, PTOV1, PTP4A3, RBFOX2, RBM15, RBM22, RBM3, RELN, RENBP, RER1, RESF1, RHOB, ROBO1, SENP2, SERPINB1, SESN2, SFXN3, SH3KBP1, SHOC1, SLC20A1, SLC24A3, SLC5A6, SLF1, SNX30, SPARC, SPTLC2, SSTR1, STAR, STBD1, TAX1BP1, TIMM50, TIMP1, TIPE1, TMED5, TMEM141, TMEM170A, TMEM272, TMEM273, TNPO3, TPR, TRAPPC8, TRIM44, UAP1, UBAP1, UBE2L6, UCP2, VGF, VPS26C, WSB1, XRCC6, XYLT2, ZBED8, ZC4H2, ZDHHC17, ZNF598, ZNRF2
